Paper: PMC3562524
Gene lists read by software from the paper's tables and supplementary files (Rummagene). Names were converted to human gene symbols, whatever the organism studied; row order is not kept.

Column: 1471-2164-13-711.nxml--Genes
Caption: that obesity genetics still awaits further discovery. From Figure 1, we noted that chromosome **2**  Genes identified on chromosome 2 that possibly alter obesity riskMRPL33STK39ZNF385BPARD3BERBB4
Genes (5): ERBB4 MRPL33 PARD3B STK39 ZNF385B

Column: 1471-2164-13-711-S4.docx-0-Genes
Caption: with corresponding SNPs of rs13337356 (P = 0.0157) on human chromosome 16; H3GA0017791 and INRA0021**4**  Additional file 4Table S6. Major genes predisposing to common obesity identified from multiple previous works and our study  Click here for file
Genes (5): ADRB3 FTO GNPDA2 INSIG2 NPC1
